Source: Rummagene, which extracts columns of genes from supplementary tables. Genes are given as human symbols even where the study used another organism, and not in the table's order.

Genes (5): CRX, NR2E3, RHO, RP1, PRPF31
Column: mv-v18-1478.nxml--Gene
Caption: detected with the microarray: four in PRPF31, three in RP1, and one in CRX. **Table 1**  Mutations detected in the adRP Spanish cohort (n=139)RHORP1PRPF31CRXNR2E3Total

Paper: PMC3380913
